Paper: PMC5417364 (part 2 of 4)
Gene lists read by software from the paper's tables and supplementary files (Rummagene). Names were converted to human gene symbols, whatever the organism studied; row order is not kept.

Column: npjgenmed201620-s13.xls-SE_EXC-Unnamed_2
Caption: Click here for additional data file
Genes (1135): IFT54, REEP4, RHBDD2, TMEM14C, KIAA1191, ZNF638, PHF20, ZFAND3, POPDC2, ECT2, SEC22C, NEMP1, TXNDC11, ODF2, NQO1, SRPK1, EPS8L2, DNAJC19, RPS2, USP47, SPTLC1, NDUFA3, LRRFIP1, TMPO, ADGRL1, SLC17A5, SIK3, DARS2, CDC16, UBE2D2, AGPAT5, CBLL1, PSMD5, VPS26A, EPB41, RNF41, ST7, APIP, ZNF146, RBM7, MLPH, ZBTB25, P4HTM, TEAD4, PASK, BCAP29, BOK, TRIM28, BTBD2, RPRD2, CLTB, ASAH2B, GOSR1, NSUN2, GTF2H2C, CHURC1, NDUFAF1, TDG, TREX2, NUMA1, KDM5A, ESCO1, PXN, ATE1, PTP4A2, HERC4, PUM2, TRIM37, LOXL2, WDR41, TTI2, ZFP62, GABARAPL1, ACBD5, CTBP2, KLHL8, AK2, STAMBP, DCUN1D2, RAN, PTGR1, PITHD1, SBF1, PLSCR1, SOS2, EMP3, MIMS1, SH3GLB2, ORC2, CAST, KIFC3, CNOT9, CCDC138, UPP1, TBCD, ATP6V1H, HAUS1, RGS19, HNRNPM, INPP5K, DIP2A, MTHFD2, SLC25A32, CENATAC, APAF1, PAIP1, UBE3C, SLC46A1, GTSF1, BCL2L13, UBN1, MTA3, FAM107B, PPFIA1, UBTF, NCOA5, CNN2, ACYP1, SLC44A3, EXOSC1, RRM1, DIS3, PPP1R13B, ACTR3B, CEP43, SPG21, GPN3, VEZT, TENT4A, CUL5, VAPA, RHOT1, DDX60L, ZC3H18, PLXNB2, KTN1, NUP58, HHATL, MFN2, ZDHHC20, NT5C2, ZNF7, SNRNP70, BRPF3, MEF2D, ELL2, ADNP, ZMYND8, NDE1, HMGN1, WDR54, SLC25A13, ARHGEF7, SRSF10, SPECC1, PKD2L2, STPG4, MECP2, BTRC, EI24, TMX2, CDK16, TIMM9, ZSWIM8, RAD51AP1, ENOSF1, MBNL1, R3HCC1L, EPN1, DCUN1D4, GCLM, ICA1, USP46, MEF2A, DGUOK, FMR1, ZNF227, CELF1, GNPDA1, ESRP1, PRMT2, DNAJC1, AHDC1, PSMG1, ZNF721, RASGEF1C, ZNF292, CTSB, CUL1, TEDC1, ECHDC1, YIPF1, RPL21, PAK1, EIF2S2, STRN3, NAA35, MISP, TTL, USP8, NSDHL, TMEM267, MAPK6, DSTN, FAM111A, TFPI, SEC31A, FXYD5, ZC3H13, ARFGAP3, KMT2D, MTX2, MIER2, YTHDC2, SPOCK2, RABGAP1, RSRC2, SLC35F2, SNX25, PFKP, EIF5A, HARS2, MYL6B, HNRNPA1, EPB41L1, EBPL, PILRB, YME1L1, PCM1, MYCBP2, NLRX1, LCLAT1, PRKDC, PPP4R3B, EVA1C, PAM, YWHAH, MINDY3, NOP56, BBLN, NONO, CYFIP1, VPS29, PEX5, ORMDL1, INTS8, YWHAZ, HSPE1, MSI2, RBMX, VCAN, APH1A, RETREG3, REPS1, UBE2S, HSF2, SPATA33, INF2, CSNK1G1, ARHGEF12, NPM1, PLCB3, NEO1, SEC11A, KLF6, DMTF1, GNB1, UNC119B, CRLS1, NAE1, MICOS10-NBL1, MROH6, AAR2, POT1, SLC38A1, TPRA1, IMMP1L, DENND4C, VPS26B, NGLY1, MOSMO, SH3PXD2A, GTF2H1, SIVA1, CALR3, MITD1, SUGP2, ACOT8, SPOP, RMP64, METTL15, SPATS2, SNRPC, VEZF1, PTPN2, CSNK1G3, SLK, MTDH, ARMC8, ATP5PF, DLG3, PARD3, STARD3NL, ENTPD6, TOMM20, KLHL2, XPO6, SCARB1, DCTD, MYO1B, MTMR6, SPDL1, ENAH, SLC25A39, GAD1, TBC1D5, ABCD4, CCDC77, SUN2, TRAK2, TEX30, AP1G1, MEMO1, KIF2C, SAT1, IKBIP, TMEM64, CRYZ, PRMT3, SMC6, RRBP1, TSC22D2, PLEKHA1, LIG1, DCAF8, HSPH1, ANXA11, METTL8, MIPEP, LARP4, MMS19, WDR45B, RAB8B, CPNE2, CSNK1D, DYNC2I2, CUL7, DCAF1, TATDN1, LRRC28, TMEM168, SLC66A3, GANAB, TCP1, RBM26, RESF1, PRMT5, BCL2L2, TRIM65, ABCC1, DAB1, ARSG, SH3D19, HNRNPH1, HAUS2, EHBP1L1, SKP1, NAP1L1, UCHL5, THOC2, CD47, THUMPD2, MAP2K7, RNF34, SLC35D2, CSPP1, MACF1, SRSF9, MKNK2, PACRGL, CANT1, E2F6, BCAS3, EIF4B, KIF14, ASPH, HEATR3, SON, MPHOSPH9, SCML2, OR2AE1, PTDSS1, UBLCP1, BNIP1, TPD52L2, RAB9A, RANBP2, PPIP5K1, SLMAP, ARHGAP12, RTN3, MAP7, TBC1D15, RBIS, PPP1R12C, API5, MED15, RPS3A, TES, ZNF516, PICALM, KCNG1, RMC1, NSD2, FLNC, ZMIZ1, CD151, MED24, PRMT7, COPE, AP3S1, MAPKAP1, SCP2, SLC37A3, PDLIM2, EDEM1, NOL8, HSF1, GPSM2, NME2, ARHGAP17, STT3A, CEP57, NDUFS4, HSDL2, ZNF507, ZFAND5, PRSS3, POM121, CA5B, PPARD, LCMT1, NDUFS2, VMP1, YTHDF2, DDX42, DLG1, AGAP3, ELP2, TSEN2, ICMT, ELF2, RIPK2, PSAT1, DBF4B, PIEZO1, SLC17A9, CMTM7, USP36, ZNF510, BCLAF1, NUP85, PPIA, RAB1A, PSMB5, GPS1, ISYNA1, POLE2, CDCA2, FAT1, NR4A1, CDADC1, HMGN4, TTC3, CD44, EXOC7, TSC2, PPP6R3, FAM114A1, LRR1, FLVCR2, HIKESHI, CLDND1, SSX2IP, NDUFV1, NAA60, MATR3, DMKN, CENPF, PPP3CB, CSNK2A1, TMEM126A, TM9SF2, STAT6, SPIN1, TRAF3, HP1BP3, NDUFV2, CBX3, SFPQ, HIBCH, PHF3, POLDIP3, CAPN7, ZNF791, MRPS18C, ARHGAP11B, NASP, SF3A3, FLVCR1, SYNE4, BAZ2A, PALM2AKAP2, JMJD6, NIN, PPP1R21, WIPI2, FHL2, ARL16, MTAP, IFTAP, NCOA4, SMN2, CSNK1A1, DTYMK, FOXM1, DYNLT1, METTL22, DCST1, DAG1, DOLPP1, CERT1, SLC35B3, PI4KB, CALML4, ORC4, LARP4B, ATG4B, ITGB1, ANXA2, ZNF276, MYH15, VWA1, ADD1, QTRT2, HBS1L, ABI2, SYCP2L, XRRA1, GOSR2, XPO5, LRP8, PICK1, SP140, CNOT2, RPL7L1, NECAP1, C8orf44-SGK3, GBA2, HMGCS1, ITGAV, SUGT1, HNRNPA2B1, UQCC6, SUPT20H, PMP22, EED, SERPINB1, NIPA1, PIGU, IFRD2, CCDC57, BTG3, PPM1A, PCIF1, CSRNP2, MRPS6, HMMR, TMEM263, PTS, SMN1, PLRG1, RNMT, ETHE1, MDM2, HGH1, MELK, DST, SMPD4, UGGT2, GPBP1, CYBC1, NUCB2, EXOC3, IVD, SLC25A26, PNPO, ZNF706, SCRIB, GLE1, ANKRD28, RBM39, AGRN, CDC42, ZNG1A, BORA, TYMS, BOD1, ADGRF1, DAZAP1, CIRBP, HYKK, MAGOH, EXOC1, KHDRBS3, HNRNPD, HNRNPC, TCERG1, STRADA, TANK, RNF10, PREPL, SPAG9, UBE2J2, NSMF, PIP4P2, PTK2, CHRNA10, GSN, ITGB3BP, YLPM1, ACLY, RHOQ, PITRM1, RIF1, IDI1, ITGA3, PTPN4, NCOR2, DYNC1I2, DYRK4, TFDP1, NUDC, ZRSR2, HCFC1R1, CLK4, PPP6R2, CDC42BPA, NUP50, CNOT8, ERP29, PSORS1C1, SP100, OLA1, CACNB3, TRIP11, RNF24, ALG11, B3GALNT2, MAX, TTYH3, GATAD2A, GRAMD1A, SBF2, TFDP2, LATS1, GTF2A2, FLNA, BAZ1A, ZBTB21, CCNB1IP1, SAP30BP, TMEM39A, TMEM59, ERI3, PLOD2, YKT6, CDCA7L, OGA, XPNPEP1, CPNE1, HDAC1, BORCS8-MEF2B, DPY19L1, R3HDM1, SNX14, ARMH3, ARHGAP39, CEP57L1, ITGB5, ZDHHC17, TSPO, ZNF33B, ZNF664, ZMIZ2, G2E3, SLC66A2, UFD1, MFF, ZNF496, MSANTD3, INO80E, PTGES3, CPEB4, UTP6, DEXI, SYTL3, PKIB, HMG20A, ABHD3, BAIAP2, LARP7, PNISR, HYLS1, SPTAN1, MTMR12, FLNB, SPATS2L, DDR1, OSBPL6, OCIAD2, KIF1C, CDC42EP4, PRKAA1, MAP4, TTC8, ZFAND1, DUSP16, CEP63, DRAM1, GMFB, CENPE, FAM162A, SLC35H1, SECISBP2L, AFMID, TRIP12, RNF146, THOC5, CANX, NPRL3, SEC14L2, SH3YL1, MPRIP, USP12, RPL37A, ATP5MJ, CDC25A, HMGCL, KDM4C, MAP4K4, LBR, NOP58, VCF1, UBE4A, UBAP2L, PPM1J, TXNRD1, GNAS, NFU1, CAPN15, FNBP4, CBR4, SAP30L, MARK2, KDM5C, BTF3L4, METTL5, XPO1, LDAF1, CAP1, PPFIBP1, DBR1, GPS2, ITGB1BP1, BCAR1, HMOX2, ANKRD11, ACP1, EIF2AK3, PTGER1, NDUFV3, STIM2, TRIM27, CASK, MET, PRKCD, SAMD4B, SPIRE1, CNOT1, CEP95, TPGS2, TCF3, EPS15L1, UBA5, RMND1, ATPSCKMT, PAXBP1, OXR1, EMSY, ARHGAP32, TMEM219, SRSF1, PXMP2, PRUNE1, AKR1A1, SLC39A6, EGLN1, HBG2, RABEP1, TLE2, PTPRS, RBM6, TMEM39B, MAD1L1, ZNF551, ATP6V1A, SEC24C, MYG1, SETD5, UQCC2, LRIF1, PLAA, SLC38A10, TMBIM6, TEX10, FAM135A, KIF21A, MBTD1, UEVLD, PHTF2, MORF4L2, SLC29A1, TROAP, CETN3, GOLT1B, PIGG, NF2, DCUN1D5, ANO6, AMBRA1, EMC2, UPF3A, NAGK, PEX2, DHX30, ZMYM1, SMAD2, MBNL2, G3BP2, COX15, INIP, DDX18, ATP2B4, CMC2, CSNK1E, NDUFA10, COA4, ATP5F1A, FGFR1OP2, ACOT13, GSK3A, ERI2, FRAS1, CTDSP1, ASNS, SUZ12, SUN3, NAP1L4, LRRC42, UPF3B, NMT2, UBE2R2, WNK1, FUT8, KANSL2, ABCC4, SLC9D1, GPAT2, FKBP11, NEDD4L, ZNF512, TNFRSF12A, PRR13, NCAPG, TELO2, SKA3, CARD19, INTS9, STAM, GSE1, RALGAPB, ATXN2L, CHID1, RAB28, SEZ6L2, GTPBP10, MARCHF7, PUM3, UBE2E1, BIN1, NBPF12, NUP88, GTF2H2, FLOT1, EIF4G1, CCDC112, FBXO41, PAPOLA, FXR1, RALY, GNG5, ZNF451, TRIM33, SUMO1, JKAMP, CATSPERQ, BCL2L12, CD40, PLCXD2, SUN1, PPP4R1, ENTREP3, REPIN1, ZBTB7B, PAQR3, E4F1, PITPNB, POLA1, MCRIP2, DCAF17, QRICH1, TBC1D23, PTRH2, UHRF2, TM7SF3, CAMSAP3, ABHD10, ATF3, CXADR, PKP4, CTSS, EXTL3, PPP3CC, AHI1, ABI1, COMMD4, KLHDC10, UBE2A, TBC1D14, CENPU, ZCCHC8, DEPDC1, CCNK, MTX3, CRYL1, ATP6AP2, BBS5, NCBP1, CHAF1A, GATD1, RFWD3, ATP5F1C, MEAF6, DNAAF2, NOL9, CDC27, CALD1, CLASP1, PARP8, ELOC, GALNT11, ZNHIT3, KCTD7, STAU1, CPNE7, FNBP1, RAD54L2, USP32, ENTPD7, RUVBL1, TMEM237, FADS3, SLCO4A1, DPCD, NDUFB3, CARNMT1, GGCX, SLC37A4, AKAP8L, TCF12, SLC30A6, TLK2, ELK3, DICER1, USP49, CR1L, ALDH3A2, FZD3, ESYT2, SHISA5, ARPP19, UBE2T, CREB1, SLC25A28, ZDHHC7, SMARCE1, FUBP3, GPBP1L1, MON2, COPB1, MRPL23, MT1E, ZSCAN32, NPAS2, GOLM2, EIF4A2, TAF2, TIAL1, SZRD1, WDR20, KIAA0232, PPP5C, CCDC91, CPSF7, NAAA, PDLIM3, YWHAB, USB1, PLAC8L1, KRT15, TSPAN9, MAPT, SREK1, INPP1, CLK2, PPP6C, TNRC18, CHTF18, HDLBP, FANCM, BMPR1A, ATP5MK, LAMA5, LRTOMT, ANKRD10, KIF9, OSBPL3, UBA6, ABLIM1, RAI14, PDK1, C2orf69, MLLT10, CD59, VTA1, CACNA1H, S100A5, GAK, PRC1, GTF2H5, SNX4, DDHD1, SELENOI, CTIF, TMEM248, MED31, AP3D1, ZRANB1, ILF3, SEL1L3, UBE2K, GTSE1, DCTN2, KNSTRN, EMID1, LSR, MYNN, STX18, TSPAN4, GUF1, MDH1, CMC1, SEPTIN11, FKBP14, TMEM44, KIF18A, RARS2, KMT2E, PDS5A, PRELID3B, SYT1, ZC3H14, PDGFA, TRIP13, TIMM23B, ADAM9, POLR1B, MED21, PTPRF, DCAF10, SAE1, FANCL, MRPS11, G6PC3, DENND5A, SNAPIN, LRP3, PPIP5K2, EIF4H, ATG9A, ANKS6, CAPS2, ANLN, JAG2, EP400, HMGXB3, CTNNB1, PIGF, MTERF3, GOLGA4, GNRH1, NSMCE1, TIMMDC1, FAM20C, KLC1, UBA52, PTPA, IP6K2, RER1, POLB, UROD, ITCH, INVS, FAM3C

Column: npjgenmed201620-s13.xls-MXE_INC-Unnamed_2
Caption: Click here for additional data file
Genes (193): APMAP, TRA2A, ESYT2, DIS3, KIF23, CANT1, SMN1, KLC1, LBR, ECI1, THYN1, SIGIRR, ZDHHC23, ABCD4, ATE1, PPP3CB, TMEM126B, CCNB1IP1, CNOT9, TANGO6, AK4, CTBP2, PCYT1A, ANXA2, NTMT1, MRRF, ADGRF1, C18orf32, CARD8, SYCP2L, SEMA4C, ZC3H11A, UBE2R2, PTPN4, UBAP2, SLC38A1, UNC5CL, FANCA, CPNE7, DCUN1D4, SYTL3, HNRNPDL, ZNF678, TPRKB, SCRIB, CEP95, MAPK8, DTYMK, AP2M1, YIPF1, TOP3B, NFIC, DGUOK, USP20, RHBDD3, HM13, CAPN7, TMCC1, COPE, CD44, TMX2, SAT2, PIEZO1, MST1R, ASPH, MBD1, NAT9, GTF2H2C, MYH15, TATDN1, ATP5MJ, GOLGA4, HMGCL, COMMD4, SAAL1, GPX4, ZNF91, HIKESHI, P4HA2, SHKBP1, GPAT2, MEIS3, ESRP1, PAM, TRMT2B, PIGP, SMG7, ABI1, SPATS2, DONSON, TIMMDC1, NOL9, MPPE1, NRBP1, ZNF45, BIN1, TMED5, GCOM1, HILPDA, JTB, PTGER1, CCDC138, RARS2, TXNDC11, ZNG1A, BCL2L2, FGFR1, LPCAT4, PACRGL, MLPH, GIT2, ITGB1BP1, MTCH2, SREK1, SLC48A1, UBE2C, APRT, LSR, SYNE4, BCL2L12, FLOT1, MRPL45, CSAG2, CD47, CALML4, RAD51C, PPIL3, DCBLD2, PHC2, RECQL4, RALGAPB, CPA4, KITLG, FXR1, RALY, ABITRAM, PRKRIP1, ZMYM5, CCDC112, CARD19, TBC1D3, TNNT1, ACP2, STRN3, IFT54, CAST, JKAMP, RPL10A, HNRNPD, PRR4, ESCO1, SLC37A3, HDLBP, KARS1, VDAC1, EIF4A2, NIPA2, CALR3, KCTD7, MDK, PYROXD2, FBRSL1, UNKL, PTBP1, OGT, HNRNPC, DBR1, MFSD12, ANKRD11, GGA1, CASK, RER1, MROH6, RNF121, BPTF, DUSP12, PDLIM3, ARHGAP12, SUN1, DVL1, FKBP10, FADS3, ZMYND8, PCM1, PKM, CDC14B, EPS15L1, HAUS1, BORA, NEIL2, CD40, TBCEL, CA5B

Column: npjgenmed201620-s13.xls-MXE_EXC-Unnamed_2
Caption: Click here for additional data file
Genes (203): PUM2, ATXN7L1, NAB1, TICAM2, SLMAP, NUDC, KLC1, USB1, TPRKB, INTS9, SF3B1, TXNRD1, HILPDA, FAM135A, ZMIZ2, METTL5, DROSHA, SP100, NRBP1, CLU, SNX25, CLK2, ATE1, NGLY1, CD44, SUN1, KIF21A, MFF, PIP5K1A, BORCS8-MEF2B, LIN54, TBC1D5, FOXM1, TIMMDC1, QTRT2, NIPA1, EPB41L1, ELP2, RAB1A, FUBP1, MORF4L2, FGFR3, PRPF39, GOSR2, FKBP10, CR1L, MRPL55, CNOT2, TMX2, CHURC1, SEC11A, ENOPH1, FBRSL1, SRSF1, HNRNPDL, CSPP1, OCIAD2, KTN1, ACP1, HMMR, METTL26, ACRBP, SLC50A1, EIF2B5, EIF2B1, RBM39, TMCC1, HNRNPH1, HSPE1, RALY, PIGG, UGGT2, OCIAD1, RPL21, TMEM267, IMMP1L, KIF23, SF3A3, AKR1A1, SKP1, DLG1, NPIPB11, SMC4, UIMC1, WDR53, DGCR2, AGER, SLC7A1, KLHDC4, NR4A1, RECQL4, TSPAN9, PSMC6, GTPBP10, SETD5, TPGS2, PDE9A, VAPA, PRIM1, MIMS1, RAD1, SPG21, OGT, ANKRD11, PTMS, SNX14, AK2, TRPV1, POLL, RAI1, SF1, MRPS25, DDX18, SMPD4, PTPN4, SAMD4B, NUP85, VCAN, SMIM11, PRSS53, CHD2, MRPL33, UXS1, ALKBH3, SLC9D1, CEP95, DNMBP, BIN1, LMBR1, LBR, CAPN7, TXNDC11, RBAK-RBAKDN, ZNF219, NUP54, NME2, SLC37A3, RPS7, ZFP41, PUS7, NQO1, PICK1, AZIN1, CSNK2A1, CCDC138, HDLBP, SLC2A11, FAM177A1, C16orf46, CTBP2, TMPO, RCOR3, ALG13, MROH6, BUD23, EZR, DMKN, EPB41, DAP3, MACROH2A1, NDUFS4, ZC3H14, TASOR2, METTL8, SLC35H1, EIF4E, EVI5, COG8, C18orf32, COX16, NOL9, WDR26, RPS27A, RASGEF1C, HNRNPC, QPCTL, EXOSC1, ECT2, POLG2, PRR14, LSM14A, DIABLO, PAIP1, MYL6B, TIMM9, GCAT, COMMD6, OGFOD3, SLC75A1, SLC38A1, ATL2, EIF3E, CPNE1, PLOD2, UBE2K, DPAGT1, TCF3, SYCP2L, BBS5, ANXA2, CYREN, PRORP, ATP2C1

Column: npjgenmed201620-s13.xls-RI_INC-Unnamed_2
Caption: Click here for additional data file
Genes (787): NCDN, SLC25A28, PARP2, MAP2K2, DDX39A, C2CD2L, IFRD2, HMG20B, DUS1L, AP2M1, GTF2H2, ATG9A, DGKA, GUK1, EFTUD2, DZIP3, TEP1, FSD1, KATNBL1, SRSF7, AGPAT4, ZC3H11A, RNF44, RAB17, PTMA, CCDC57, MIB2, DPAGT1, PHYKPL, MAT2A, TRIM25, RPP30, SLC22A5, IMPA2, RRAS, EXOSC10, NARS1, MAPK8IP3, IL17RC, NUMA1, PPME1, AQR, PDLIM7, NCK1, DDAH2, COMMD3, NOL12, ANKS3, PPP1R42, PRPF3, NUDT12, ACP2, VPS28, NAXD, TBC1D23, PITHD1, GALT, QRICH2, WDR11, MKNK2, ILKAP, SEC24C, RAP1GAP2, COMMD4, HSPA9, DRG2, XPOT, INTS11, TCOF1, ABCC3, ZBTB17, PDCD6, ARHGEF1, PSMC4, LLGL2, ADGRL1, MOV10, MORF4L1, REEP4, OS9, NDUFA13, EIF2B1, GTF3C2, TRIP12, ARGLU1, GLUD1, PRPF39, CRY1, NDUFB10, PALS1, COPS6, PTK7, TRAPPC14, TELO2, NUP50, ARRB2, ARLN, TBC1D3, NR2C2AP, DMKN, SCARB1, NOL6, PTPRS, ZNF76, MAGOHB, SMTN, BBS4, TIAL1, RNF25, GPC1, TTC14, SBF1, PRR14, CTTN, ANAPC2, SLC17A9, YME1L1, ZFC3H1, SLC6A6, RFXANK, FHIP2B, SGSM3, NPHP3, FCSK, CSK, MYL6B, TCF3, MYO18A, CBLC, PTCD3, CZIB, FCHSD1, TCEA2, CTC1, ANKRD13B, DDX11, CLK4, DENND4B, PFAS, PHKA2, SIRT7, NFRKB, GAA, LONP1, EIF2B5, HIP1R, LRRC45, TSEN54, GSS, GRHPR, PPIL2, SIGIRR, PNPO, GALE, SAMD4B, FADS3, TOP3B, STK11IP, DCXR, CAPN15, S100A13, MTUS1, CA11, ACSS2, ZNF577, TNFAIP2, PISD, SPOUT1, CLCN7, USP11, ZC3H14, TMEM41B, SEC31B, CAPN1, EPN3, PSMA7, RBM39, PPP1R10, NEK9, RTEL1, SRSF1, SRRM1, TRIP10, POLR1C, ALS2CL, PLD2, ADGRF1, PSME2, DHH, TRMT13, YTHDF2, EDC4, LTBP4, SAFB2, TTYH3, RBMX, CDCA3, CACHD1, AKT2, SNF8, HMBS, HRAS, ZFHX4, RBM6, SYNE4, SCO2, SRSF5, PABPC1L, TPM2, PIDD1, RSRP1, RHOT2, PLPP5, FSAF1, CDK18, SGSM2, SLC35B1, MVD, NR2C1, SF3B1, ZFAND2B, NAGLU, UBE2T, SLCO4A1, SPTAN1, CC2D1A, RINL, DNAH14, MLKL, PCED1A, C9orf72, MCM3AP, NSUN5, GFPT2, POLE, VMP1, NECAP2, NUP85, GTF2H2C, USP7, ANKZF1, ACAD10, ABCD4, LLGL1, PEX1, FKBP10, EPS8L2, NELFE, UBQLN4, XPNPEP1, ATAD3B, RABGGTA, STAT2, CUL9, CPSF7, CPNE1, GRIN2D, FTSJ1, TENT2, HIKESHI, ARFRP1, CALCOCO1, PRAF2, UBQLN1, PAN2, YTHDC2, DHX38, CAPRIN2, VPS52, JMJD8, ATF4, CSNK2B, RANGRF, MFAP2, RBCK1, PGAP2, DRC4, TMEM223, MOB2, PPP1CC, KLHL17, TCIRG1, LRRC14, NAGA, GGA1, GHDC, TMEM184A, PDCD5, C11orf24, UNC119, PWP2, IL17RB, SPIDR, PSMC6, HDAC3, FANCI, FRMD5, MAPK12, AKR1B1, TFRC, CMTR1, CC2D1B, NCOR2, PCBP4, SPRYD3, REPIN1, INTS3, NDRG2, KIF18B, L1CAM, EPHX2, NOD1, CSAG2, ZNF232, AXIN1, HMGB1, GOLGA2, USF2, NELFCD, HNRNPA2B1, FIBP, IST1, RTKN, HCN3, LUC7L3, ACOT8, NAGK, TBCK, BRSK1, ATXN2L, NKD2, RUVBL2, RRP12, ING5, ILF3, GLG1, CDC42SE1, DPM2, SLC25A37, ELMOD3, ORC2, NKTR, CREB3, ZNG1B, ZSWIM7, LENG1, CCDC137, PCGF3, GATD1, HOOK2, SH3BP2, AKAP8L, PODXL, ANKRA2, ZMIZ2, NOL8, GOLGA1, ATG2A, DDIT3, ORMDL1, PHF8, FRAS1, TCF25, DVL1, DRG1, TOR1B, ZSWIM8, OGT, MAP3K7, ISYNA1, STARD3, ELAC2, LPCAT1, RIOX2, DOCK6, VARS2, SMARCD3, NSUN2, ATP13A1, NOC2L, PCYT2, CLMN, IVNS1ABP, RPS6KC1, PNPT1, PTOV1, STK25, RELA, EIF4A2, RPS6KA4, SPPL2B, NDUFA3, PLXNA3, DDRGK1, TSPAN4, HOXB3, TRA2A, PCYT1A, ARHGAP27, RCCD1, DYNC1I2, METTL17, HDAC6, EIF4G1, TNXB, CEP170, CSNK1E, CENATAC, CEP164, GABARAP, MICU2, GNL1, HFE, HAUS5, GTPBP2, GGA3, SUGP2, DENND2D, SLC75A1, DDX5, ZSWIM1, HNRNPH1, DHRS1, DDX55, KANSL2, HNRNPDL, ATM, ITGA3, MYO9B, TIMM21, SAT2, PSMD4, STK36, FTSJ3, NEIL1, DDX27, AMPD2, TNPO2, RAD52, ATR, BCKDK, EHMT2, CDC37, EME1, FANCA, SLC25A14, SEMA3B, SRSF2, IDUA, OSBPL7, APOLD1, KLHDC2, APBA3, SF3B2, TPCN1, KLC4, CPSF1, SAT1, FYRD1, CNOT3, PLEKHG5, COL9A3, U2AF1, SPATA33, JAG2, ESPL1, TRAPPC3, MROH6, DBN1, CDC16, DVL2, IDI1, SLC4A3, KNTC1, RNF123, MLLT6, GRINA, POMT1, ARHGDIA, TBCD, SNX5, MTA2, CATSPERQ, MACF1, NONO, C1orf174, TUBA4A, MAN2B2, NDUFS2, GSTP1, KLC2, RPLP0, STAT6, LEFTY1, MCAM, TPM3, CDC42BPG, LPCAT4, CARS1, MPV17, ANO9, ARHGEF7, HSF1, EXOC3, THOP1, AP1G2, TNFSF12-TNFSF13, GRSF1, GRK2, CYB5D1, RIN1, EXOSC2, TAF1C, HYOU1, CSAG3, MMS19, MEGF6, PDCD4, KCNN4, SELENON, HTT, NAA25, ANAPC5, TMEM63B, SERPINE2, CENPT, NPRL2, ZMYM3, UNC13A, MICALL2, CDAN1, PLEKHG3, SLC4A2, ALAD, IRF3, PYCR1, PREB, SUV39H2, RNF167, PDXDC1, RGS12, NR2C2, PSMC1, P4HTM, EEF1A1, MTMR11, CSNK1D, DNAJA3, ARTN, SLC5A6, PNPLA6, TYK2, LPIN1, FLOT1, CWC15, CDK11A, SMARCC2, SREBF1, EEF1B2, EHMT1, PLCG1, SMYD2, TANC1, EEF2KMT, OGFR, NOP2, GNL3, PRAME, CFAP20, CNTROB, CASC3, SF1, LDLRAP1, SUPT16H, HDAC7, FOXRED1, KIZ, TMEM147, LRRC23, ACADVL, R3HDM4, SRRM2, LRSAM1, FHOD1, RRP1, FKBP2, PRPF40B, PICK1, COX8A, DEF8, SKIC2, MRPL28, UXT, PSMB4, GPATCH4, EIF4G2, GMPPA, PRP4K, PAXBP1, ARAP1, P3H1, LEMD2, LAMA5, ABITRAM, DCAF8, FAN1, RREB1, PIK3CD, RBM25, KCTD17, MEN1, IFT140, BRAT1, SMG6, NOSIP, LAMB2, DUS3L, SNRNP70, TP53BP1, CD151, DPH1, PNISR, NPC1, ECI2, RPS7, LTO1, TRNAU1AP, IKBKB, TRAF4, DNAJC11, IL9R, ZUP1, EDEM1, ZNF384, PLXNB1, UCKL1, SULT4A1, PAQR6, EIF2B4, SLC29A2, ARHGEF4, TMEM132A, DPF1, MIIP, PELP1, SNRPA1, MLF2, RNF220, TAF9B, TAF1, CR1L, ERCC3, CBX3, SH2D3A, YDJC, KRIT1, QRICH1, MATR3, SYVN1, SMPD2, TAF1D, PNKD, RMND5B, CHST15, MRNIP, GSTT2, CPNE7, B4GALNT1, DDX51, ABCC10, ATXN7L2, MCUB, THAP6, LARGE2, ZFYVE19, SLC26A6, E4F1, LPIN3, TMEM208, NAE1, TOX4, ACAD8, UNC13B, PRSS53, TMEM259, DOK3, L3MBTL2, CDCA7, BRF1, TNNT1, SAFB, DSN1, SOS2, CHTF18, FGFR1, TANGO2, UBXN4, SMG9, TUBG2, METTL26, RFNG, SLC12A9, KCND1, BAX, FTH1, ARHGEF11, SREK1, WDR73, MSTO1, SYCP2L, GPR108, CREBZF, MBD1, HSF4, CAPN2, SLC7A6, ODF2L, INO80B, TAF6L, NDOR1, AUP1, GGNBP2, EMD, GOLGA8A, PCSK7, EWSR1, IQGAP3, PIP4P1, PKM, CTPS1, PRMT5, SNAPC4, DNLZ, RPS6KB2, JTB, DYNC1LI2, NDUFS7, NUBP2, DPH7, HPS4, CLK1, PPP1R16A, GPI, FBXO9, GTF3C1, RAD54L2, ZFYVE21, PLEKHH3, GON4L, NCBP2, ZGRF1, AGRN, TDG, NSMF, OGFOD2, SSH3, CELF1, RANBP1, CGN, KDM5C, CIRBP, SP140, SETD5, WAC, GSDMD, NAA40, UNC45A, ZNF226, EOGT, NGDN, AADAT, CLK3, INPP5E, CPA4, GTSE1, GAK, ISCU, TFIP11, POLR3GL, PRPF8, KRI1, ZNF518A, OTUD5, MAEA, EIF3B, RBM8A, STARD3NL

Column: npjgenmed201620-s13.xls-RI_EXC-Unnamed_2
Caption: Click here for additional data file
Genes (269): CPT1B, GSTO2, NCBP1, MORC4, DGLUCY, GOLGA1, XRCC6, UQCRC1, KLHL17, ZDHHC4, LMBR1, NDUFAF7, ST3GAL1, PAQR4, MPI, RPL9, LYPLA2, NKIRAS2, PEX26, PILRB, KMT2C, ABTB1, TIMELESS, ZBED11, AURKAIP1, MMS22L, WDR55, GATD1, CIRBP, LENG8, DFFA, VARS1, CDCA3, C2orf68, EFCAB14, BCKDK, UBXN1, GPS2, SCRN2, IDH3B, GNG5, ZSWIM7, PABPC1, TMEM138, CEP170, RCCD1, ASIC1, CZIB, SULT1A3, CELF1, RPS18, MST1R, AHNAK2, SLC52A3, RPL4, MYO9B, PQBP1, APEH, LOXL2, NDUFV1, GABRD, DPP9, RPSA, PRKRA, ANKRD37, ENGASE, VPS51, CHTOP, HELLS, SLC66A2, GJC1, RECQL4, CTTN, KMT5B, ERCC2, RPL10, STK16, CHTF18, NAP1L1, IK, GADD45A, SIRT7, RPL6, SRSF1, SCRIB, PRPF39, PITPNM1, H6PD, AUP1, KHDRBS1, CYC1, PKD1, HMG20B, TMEM147, SLC35H1, IMPDH2, LMF2, SLC37A4, DUS1L, ZNRF1, VAC14, WRAP53, PPP1R12C, CPSF1, MAPK8IP3, EIF4G3, PLEKHM2, SLC33A1, MAPK15, SHARPIN, GPAT2, ZFP41, ANO9, BICD2, NCBP3, MON1B, ARFIP2, DOC2A, RSRP1, PPIL2, TMEM41B, RPLP0, PHF1, ACSL5, PPP1R16A, CNOT7, ZMYM1, HSD17B8, TREX2, SLC7A6, DENND4B, TROAP, PDZD7, KDM3A, ITGA3, NSD1, HOMEZ, ZNF551, ALDH16A1, MSLN, B4GALNT4, RPL3, MAPK12, SPNS2, USP19, RAD23A, RPL10A, ZWINT, KANK1, RNF123, CANT1, TMF1, PIDD1, PLEKHG5, RPS27, FIGNL1, CSTPP1, CARD19, CREB1, RPL7A, MAF1, CLPP, PPIA, HLTF, RPL12, CYP27B1, CALR3, MTA2, COQ7, WRAP73, ARL16, ZNF251, LTBP4, HSF4, ANKRD13B, EVPL, HDAC7, LAMA5, CLK1, NELFCD, OGFOD2, OXSM, LAMB2, PCYT1A, SLCO4A1, RPL27A, PRDM15, SULT1A1, IFT122, RNMT, PTPN6, RPL7L1, FRMD5, RPS9, PRP4K, WDR1, INPPL1, DCAF7, RPS2, FGFRL1, PCED1A, UBXN6, ACADVL, C18orf32, GSTK1, PLK3, ICAM5, OXA1L, LLGL2, BRWD1, DDX46, IMP4, HMGA1, APH1A, SLC25A3, RPS21, TRMT61A, PCID2, SLC17A9, MMP14, MAD2L2, TMC6, HTATIP2, PIEZO1, TRMT112, ETV4, FHIP2B, GID8, HNRNPC, UBL5, GLYR1, CD55, KDM6B, ZNF692, DHX38, YTHDC2, MGAT1, EIF4A2, JMJD8, SYVN1, AGRN, BAX, TRAF4, BCS1L, DGKZ, OCEL1, ZBTB35, REX1BD, RUSC1, SEC24C, YDJC, ATP5F1D, SH3TC2, POLL, GORASP1, DFFB, PINK1, RPL37, ITGB1BP1, RGP1, SOCS2, FBXW5, NECAB3, MARCHF9, PDCD2, TSLIG2, NOP53, ZFYVE19, GLMP

Column: npjgenmed201620-s13.xls-A3SS_INC-Unnamed_2
Caption: Click here for additional data file
Genes (244): CLINT1, PIP5K1C, KLHDC4, RBM26, HSPBP1, KLC4, ARMC8, COPS8, CREBZF, PRSS53, LARP7, CLK1, MCEE, SETD5, ODF2, LSM7, GTF3C5, RPL27A, COPS2, COMT, USP16, NFRKB, SLC26A6, FKBP10, EIF2AK2, KLF4, CIRBP, HECTD1, ERRFI1, NPHP3, ITGB1BP1, DHX29, MBOAT1, LTBR, ILKAP, CD58, C2orf68, MPHOSPH8, DRC4, PILRB, MACROH2A1, CEP170, APRT, SIGIRR, TRAPPC14, GMEB1, PPP1CA, SRPK1, SKIC8, NPDC1, OFD1, ERI1, MIGA2, APC, TELO2, IL18, GPATCH4, KHDC4, PCYT2, TASOR, NDUFA7, ATP8B3, WAPL, SMTN, TSEN2, SUGP1, TNNT1, PLEKHA8, ANKLE2, NSFL1C, KIF18B, NPC1, GLUD1, SART3, ABCC2, LOXL2, PFAS, GFUS, ELOVL1, NAAA, EDEM1, CDCA7, ACIN1, ZNF37A, POMZP3, FHIP2B, CCNL2, NDUFAF5, TNFSF12-TNFSF13, DKC1, NT5DC2, GPBP1, EMSY, BMP1, TMX2, SLCO4A1, RTEL1, POLR3B, GIGYF2, NKIRAS2, DNAJC17, ACOT8, ANKHD1, GGA3, RPLP0, PCGF3, SF1, RNF216, HCN3, SMARCD3, ATF6, ARFIP2, HSF1, STIL, STX1A, UBE2D3, OGT, EXOC3, CEP70, FRMD5, DNAJC21, ADGRF1, MAP4, ARHGEF39, SRSF7, ATXN7L2, PGPEP1, SRSF5, MST1R, FBRSL1, DCAF8, PGAP2, KRT15, PRICKLE4, AUP1, TEX22, ADGRG1, SNTA1, GGA2, UBAP2L, MED24, CPSF4, ACTR5, CTBS, ARGLU1, EPHX2, ACSS2, B4GALNT1, INTS11, EDF1, NAT9, PKMYT1, PPP4C, HNRNPDL, ELF2, CCNB1, DDX42, KATNBL1, NOP9, HNRNPUL1, LARGE2, TCF3, WSB1, CTTN, NOL8, PHYKPL, KCTD3, SLC37A3, NSD2, FAM76B, ANO8, UBQLN4, NEO1, BCL2L2, RPS6KA2, NOSIP, YME1L1, ABLIM1, MORF4L2, HARS2, XPNPEP1, CNOT3, MOV10, CLDND1, SEC13, ECH1, GLS, PITRM1, NDUFS7, DNAJC10, FANCA, DDX39A, ALS2CL, TAF1D, GATAD2B, SNX27, WDR27, LUC7L3, PPP4R3A, DHX8, ZNF250, CLK3, NCAPG2, CELF1, FYRD1, GP6, PRR14, SAAL1, MYL6B, GLOD4, CDC27, AP1G2, ATP2C1, DDIT3, ZNF711, ADGRB2, ZNF76, LPCAT4, NISCH, RAB17, ZNF544, IMMT, MYNN, CTNNB1, GGCX, ARTN, MSANTD2, GIT2, FAN1, PHRF1, C18orf32, MLPH, SRRM2, WDR19, ACAD8, DONSON, PDCD6IP, ANKS3, ISYNA1, KANSL3, SIN3B, PIH1D1, ZNF226, FUBP1

Column: npjgenmed201620-s13.xls-A3SS_EXC-Unnamed_2
Caption: Click here for additional data file
Genes (115): CSTPP1, GTF3C2, SLC17A9, IP6K2, FBXO21, FKBP8, KRT8, MRPL42, PTMS, SUN1, ARL16, PNPLA6, SCRN2, FNBP4, TCF3, RPL21, CXorf38, TPST1, SMN2, SFXN5, RPS9, APTX, ANAPC5, SLC4A2, INTS7, AFTPH, RPL22L1, DDX11, TDRD3, PCBP4, HNRNPA2B1, ILF3, DEF8, SMIM26, RAD23A, RPSA, NAXE, KCNE5, P4HTM, SRSF11, SLC35B1, MKNK2, PSIP1, TCF25, ORC3, YEATS2, ZFP41, BAZ2A, RBM27, LRP3, PRR13, MED14, RUSC1, ERMARD, VEZF1, FLII, THOC2, HOXB3, NARS1, HNRNPA1, NOLC1, CDC37, MAML1, TANK, CCDC138, GPSM1, MAPK8, SEC24B, PPP3CC, R3HDM1, NFAT5, SFPQ, NFYC, TUBGCP5, STK36, TIAL1, ABCF1, HNRNPA1L2, ODF2L, RUVBL1, SPTAN1, GUCD1, CYBC1, CCDC22, GAS2L1, UBR5, USB1, BCLAF1, ANKRD10, MTMR1, CIRBP, PPIL2, GTF2A2, INO80B, SLC52A3, PPP6R2, EIF4A2, CLMB, SEC23IP, FGFR3, RIPOR1, PPM1N, EIF3B, CDV3, AGAP3, FIRRM, BRWD1, TRIM26, VAC14, UBE3B, PSME4, DST, ARID1A, DAZAP1, SNX5

Column: npjgenmed201620-s13.xls-A5SS_INC-Unnamed_3
Caption: Click here for additional data file
Genes (279): PABPC4, CDPF1, PHC2, TRIM24, CDK18, COMMD4, GTF3C1, DIMT1, TSEN54, DPAGT1, MAPRE3, KHSRP, DCUN1D4, SMC2, PFKM, PKN2, TNFSF12-TNFSF13, RANGAP1, PLPP2, NPEPPS, ARHGEF7, AP1G2, GP6, CYFIP1, SMIM29, GSTP1, TMBIM6, APEH, ERCC6L2, NUDT17, CEP164, SMC4, LPIN3, NOL8, ATG4D, DMKN, NRROS, FMNL2, CMTR1, PNPO, PBK, ZNF83, SDR39U1, TRAPPC14, NOC2L, IL17RC, SNX3, ZNF561, CCNL1, UBL7, DDX56, MPRIP, SAFB2, WDR26, PSMD4, ELF3, ARGLU1, RPS16, PCNT, PPM1J, DVL1, SNRNP70, CUTA, INO80B, GALT, SRSF2, OXR1, MSTO1, MRPL17, GAPVD1, SURF2, SNX11, CBX3, GATD1, HP1BP3, PUS1, EIF4G2, AMZ2, RAD52, DGLUCY, MTRFR, CCNK, PALS1, GAA, MKS1, LAMA5, ADISSP, FAM199X, DDX5, TSPAN4, KIF2A, SREBF1, TCAF1, AMBRA1, POLR2D, RPUSD1, LETMD1, ENY2, CREBZF, HEMK1, SRSF5, MST1R, CLK4, CNOT3, MMP14, DSN1, ACRBP, PLEKHH3, CUL7, RNF7, HMGB3, CATSPERB, WDR73, HEATR3, FBL, RECQL4, NAXD, EIF4A2, CLU, LZTR1, AP1S3, PARK7, NTMT1, PSMD6, ABCD4, HOOK2, SNAPC4, EPHX1, SLC17A9, ADAR, CLK3, GGA1, GRHPR, STK36, CHRNA10, LUC7L3, TTC19, IREB2, HIRA, BCL9, SUN1, IVD, PAXBP1, TMEM126B, OGFOD2, POMT1, MYL6B, CPNE1, RBM34, CWC25, ZNF76, GALE, MTCH1, POP5, SUGP2, GEMIN4, SLC4A3, METTL5, CTC1, TAF1D, OS9, ZNF558, IDH3B, NT5C, FXYD5, UPF1, HOXB3, SIRT1, ZNF518A, TSEN34, SULT4A1, SYTL1, PIDD1, ITPRID2, C11orf24, HIKESHI, MVD, CARD8, CNTROB, AKR1B1, LIG1, DNAJC16, ATP6V0B, HILPDA, GLYR1, MIB2, ZC3H11A, STT3A, SEC14L2, ACAP3, FIGNL1, NDUFB10, LRRFIP1, IRF3, FDXR, ZMIZ2, CEP170, TRMT11, VPS52, RPL15, RSPRY1, GTSE1, ATXN2L, SLC25A14, HNRNPH1, JMJD8, CPNE7, TFRC, ERBIN, HDAC5, FANCA, CHMP1A, AADAT, ENGASE, PSEN1, FBXL19, ANXA2, GPR108, FASTKD1, BAG6, SNX17, LARP7, HSCB, TADA2A, AKT1S1, NELFCD, PEX26, SIGIRR, MIGA2, CNOT6L, RBBP5, EFNA2, NCOR2, SLC35F5, NDUFAF8, S100A13, CDK9, RPSA, NUF2, LARP1, RPS12, SRRM2, STK11IP, LRRFIP2, DENND2D, DET1, C2orf42, ANKZF1, TTC14, KAT2A, UBE2J2, TLCD4, BTAF1, ZNF598, FLNA, MRPL55, ZNF341, HNRNPH3, TXNRD1, THOC5, DPP7, RFNG, PRSS53, PGAP2, EIF2B5, CUL2, SMARCD3, TRIP4, CPT1B, HAUS4, CTSL, CNBP, HSD17B7, SELENOW, ZMYND8, DPH7, PRMT5, MTMR12, LIG3
